Paper: PMC6121693
Source: Rummagene, which extracts columns of genes from supplementary tables. Genes are given as human symbols even where the study used another organism, and not in the table's order.

Column: ijms-19-02329.nxml--Gene
Caption: Dulbecco’s modified Eagle’s medium (DMEM), fetal bovine serum (FBS), penicillin/streptomycin, wortmannin, primers listed in **Table 5**  List of primers for real-time PCRGSTM3HSP90AA1HSP90AB1PSMB4PSMD1USP14PKM1PKM2PRDX118S rRNA
Genes (19): PKM PUF60 OTUB1 APEH GSTM3 PSMD1 HMGB1 DDX39A PDCD2L ATP6V0D1 NPM1 HNRNPA3 HSP90AA1 UCHL1 USP14 PSMB4 PRDX1 HSP90AB1 DDX39B

Column: ijms-19-02329.nxml--Master_Regulator
Genes (14): NOX4 MARK2 GPR68 ATG7 FARP2 BAIAP2 HSF1 DOCK5 NFE2L2 RAC1 PDE2A ADORA1 ELMO1 MYCN
